Source: Rummagene, which extracts columns of genes from supplementary tables. Genes are given as human symbols even where the study used another organism, and not in the table's order.

Genes (12): CD14 CD163 CD19 CD274 CD33 CD40 FCAR ITGAE MRC1 NCAM1 PTPRC SIGLEC1
Column: main.nxml--Antigen

Genes (16): CCR7 CD14 CD163 CD19 CD274 CD33 CD40 CXCR3 FCAR IL6 ITGAE MRC1 NCAM1 PTPRC SIGLEC1 TNF
Column: mmc1.pdf-1-Target

Genes (6): CD14 CD19 CD33 ITGAE MRC1 NCAM1
Column: mmc1.pdf-2-Marker

Paper: PMC11699420
